Paper: PMC10653799
Source: Rummagene, which extracts columns of genes from supplementary tables. Genes are given as human symbols even where the study used another organism, and not in the table's order.

Column: mbio.01358-23-s0002.xlsx-Plasmids-Plasmid_ID
Caption: plasmids, and parasite strains used or generated in this study can be found in **Table S1**  mbio.01358-23-s0002.xlsxPrimers, plasmids, and parasite strains used or generated in this study  Click here for additional data file
Genes (9): TPPP3 EXOSC9 EXOSC8 EXOSC6 TCEAL1 EXOSC2 CDKN2D EXOSC10 EXOSC1
